Gene lists read by software from the paper's tables and supplementary files (Rummagene). Names were converted to human gene symbols, whatever the organism studied; row order is not kept.

Genes (6): MME, ACTG2, SDHA, PPIA, TBP, DPP4
Column: 1471-2407-10-193.nxml--Gene_symbol
Caption: analysis software Primer 3 [20]. Based on previous experiments on human renal cell carcinoma [**1**]  Sequence of forward (F) and reverse primers (R) of indicated target genes and the size expected for each PCR-amplified productDPP4MMEACTESDHATBPPPIA

Paper: PMC2876082
